Paper: PMC11008662
Gene lists read by software from the paper's tables and supplementary files (Rummagene). Names were converted to human gene symbols, whatever the organism studied; row order is not kept.

Column: painreports-9-e1156.nxml-Table_2-Assay
Genes (13): CCL2, IL9, CCL5, IL10, CRP, TNF, IL4, CXCL5, CXCL10, IL17A, IL6, IL2, VEGFA
